Gene lists read by software from the paper's tables and supplementary files (Rummagene). Names were converted to human gene symbols, whatever the organism studied; row order is not kept.

Genes (8): GRM2, GRM7, GRM5, GRM6, GRM3, GRM8, GRM4, GRM1
Column: CAM4-7-6104-s001.doc-0-Gene
Caption: rs7102764 and GRM7 rs756084 were associated with RCC risk (nominal P ≤ 0.049, Table **S1**)  Click here for additional data file

Paper: PMC6308098
